Source: Rummagene, which extracts columns of genes from supplementary tables. Genes are given as human symbols even where the study used another organism, and not in the table's order.

Genes (9): ADAMTS4, COL1A1, COL3A1, COMP, DCN, MMP1, MMP13, SCX, TNMD
Column: Table_1.DOCX-0-Gene_symbol
Caption: and COMP were obtained from ThermoFisher Scientific's proprietary equine-specific gene expression assay database (ARCE46U) (**Supplementary Table 1**)  Click here for additional data file

Paper: PMC8287003
